Paper: PMC7171486
Gene lists read by software from the paper's tables and supplementary files (Rummagene). Names were converted to human gene symbols, whatever the organism studied; row order is not kept.

Column: jcav11p3751.nxml--Variables
Caption: shrinkage and selection operator (LASSO) method, we established a best Cox proportional hazards model (**1**)  Statistical analysis of 18 genes associated with survival in the TCGA-GBM cohortP valueAGAP2-AS1CLEC18CCNPY4COL22A1CRNDEHOXB2HOXD11LOXL1MBLAC1OSMR-AS1PCDHB3PTPRNRGS14TCAF2TSHZ2TSPAN4BEST3FERMT1
Genes (15): BEST3 CLEC18C CNPY4 COL22A1 FERMT1 HOXB2 HOXD11 LOXL1 MBLAC1 PCDHB3 PTPRN RGS14 TCAF2 TSHZ2 TSPAN4
